Paper: PMC13759823
Gene lists read by software from the paper's tables and supplementary files (Rummagene). Names were converted to human gene symbols, whatever the organism studied; row order is not kept.

Column: v1.xml-TABLE_1-Gene
Genes (9): ACAN ADAMTS5 COL1A1 COL2A1 GAPDH IL6 MMP13 SOX9 TCEAL1
